Paper: PMC9767870 (part 2 of 3)
Source: Rummagene, which extracts columns of genes from supplementary tables. Genes are given as human symbols even where the study used another organism, and not in the table's order.

Column: 43018_2022_475_MOESM2_ESM.xlsx-Table_6-Gene_ID
Caption: we profiled paired specimens from the primary untreated tumor and matched first recurrence (Fig. **1**)  Supplementary Tables 1–12
Genes (1407): MLLT6, REN, SP3, RSBN1L, FYN, KRTAP5-6, GADD45G, RFPL4B, FAM181B, XDH, CDIN1, ADGRL2, ISL1, PCDH7, CFAP418, KPNA2, PDGFD, CBLN2, PCOLCE2, CLDN23, ZNF562, MBP, IGSF3, CDH13, ARL4A, TMEM229B, CCDC34, SMOC2, TNFRSF11B, DPPA4, TAS2R41, SUSD6, NUP93, OPCML, THBS1, MTCH1, DHRSX, ZNF573, ANTXR1, B3GAT2, TMEM100, RELN, TMEM200B, TECRL, MAMDC2, CRYL1, RYR1, MROH7, FRG2C, ACSL6, KIT, GNAO1, IRF8, ZBTB20, ST7, SOCS6, CP, GRAMD1B, FOXD2, GPC5, PIK3C3, TSHZ2, ESR1, PODXL, GPR35, NXN, GOLGA4, RPTOR, ANO4, ATXN1, GAP43, XKR4, PPP1R15B, ONECUT1, ATP10A, SLC1A4, CEP85L, QSOX1, TRIB1, SMARCA2, ZC3H3, CCZ1B, MAEL, FOXP4, KIAA0513, BRD7, FAM135B, SPDYA, VMA21, PRDM5, BAIAP3, LRFN2, TM4SF4, DYNC1I1, HTR1B, SALL1, NT5E, TLR4, OSTM1, FAM171A1, GHITM, SH2D4B, JRKL, EVA1C, TMX3, SLC22A2, DAPK1, AMZ2, STXBP4, REX1BD, THSD4, ZNF676, RBSN, RAPH1, GABRB2, CRPPA, FRMD3, TRPC6, CRYAA, DNAJC15, CASP9, COL14A1, ZBTB14, CTSO, ACCSL, KCNAB1, PRR20A, PARD3B, SLIT3, FAM184A, DLG2, BAK1, LSAMP, RPN2, VEGFA, EFNA5, TOM1L2, ADAM7, FZD1, TFPI, TMEM38B, PLOD2, C4orf50, TMEM81, GRHL3, LGSN, OBSCN, CDH11, CNTN3, ZNF726, THY1, ZNF469, PLEKHA7, SQOR, ATP8A2, CCDC171, MTM1, ZHX2, NXNL2, PACRG, BTC, ZC3H12A, ZNF683, MID1IP1, BCAR3, FBN2, TLR3, ARHGEF16, AKAP14, ANKRD6, PTPRO, VSTM5, PREP, EFHD1, BDH1, KLHL13, GSDMC, EXO1, ELL2, NDRG4, SEMA3D, HNF1A, TBC1D16, ERC2, TPCN2, LARS2, PPP2R2C, ADGRL4, ADGRL3, ADAMTS17, AHRR, BMP4, STC1, PXDNL, ETFA, GLCE, MFAP2, RXFP1, PTS, TMEM182, SLITRK4, SNTG1, TLE1, FAM110B, DSC3, HCN1, PJA1, FANCF, CMPK2, SCG2, ACTBL2, FRK, CHD1L, ENTPD6, C17orf67, DIS3L2, NETO1, MPHOSPH6, PTPRB, CCDC50, UACA, TMCO4, USP47, EGFR, CGNL1, TMPRSS11F, MYT1, IMPG1, WNK2, CORO2B, ARL4C, TMPO, USP3, CRLF1, ANXA4, RUNX1, KHDRBS2, AFAP1L2, DSTYK, RAPGEF4, CD83, SMYD3, FGGY, LRRC7, RCL1, ZEB2, AIG1, CACNA2D3, SMAD2, GAB1, HUS1, GRM1, RAP1GAP, CASZ1, GSE1, RASA2, TGIF2-RAB5IF, CXADR, SEZ6L, RGMA, PITX2, YIPF5, DRD2, DGKD, LHFPL3, MNS1, YJEFN3, CROCC, RASA4, AOAH, CCNH, GABRG3, SYN3, TNKS, SVEP1, MYOM2, FHL5, SLC24A2, SLC24A3, NDUFA13, FOXB1, CDON, GPR85, EIF3B, CACNA1C, SEC11A, AGBL1, OLIG2, GRAMD2B, DNAH8, TTLL9, KDM3A, NKX3-2, LRCH3, CAAP1, ZNF536, TBX20, PDGFC, TRPM8, DOK5, ABCC4, DENND1B, SHB, SOX13, CFAP221, L3MBTL3, MLLT3, MRPS18A, SEC61G, ZBTB18, XCL2, SHOX2, IL1RAP, HMX1, LRATD1, ASPH, CACUL1, CALCOCO1, ANKRD50, C6orf118, MFGE8, NEK7, DCAF4L2, MAP2K5, GPR20, QRFPR, C8orf34, NYAP1, KLHDC4, DUSP22, NR6A1, ADRA2C, EVX2, TRMT11, SESN1, PDE4D, CNTNAP2, ENPP7, P2RY11, RFX6, ARHGAP18, KRTAP19-8, UBE2E3, GOLIM4, FEZF2, FBXO8, TBXT, SUGCT, DLL3, ABCG1, GLI3, ESRRG, KCNMB2, INMT, COL1A2, GAS1, MAPT, SRRM3, TOX3, ENAH, ACOXL, NOX3, RUNX1T1, HOXA9, RFESD, CCN6, PALLD, KLHL1, KLF7, THBS2, SLC14A2, GPR157, SPSB1, RABGAP1L, MAP2K6, PRICKLE2, KCNK2, RND3, SDK1, LSMEM1, KSR2, ARGLU1, TYW1, MYH15, SV2B, DTNB, POLG, TM2D3, POU2AF2, CHMP4B, MRPL39, SP9, EMCN, CNGB3, RFX8, VPS13D, ADCY8, RALA, AFF3, YJU2B, PIK3R1, CDH18, USP12, RALGAPA2, CREB1, PPP1R26, CLDN10, CACNA2D2, LRRC52, GSG1L, NTRK2, ADCYAP1R1, CMIP, NUDT7, IQGAP3, MDM4, ERG, UQCRFS1, PRLR, DIO3, QKI, POLR2F, GABRA6, NPSR1, KLHDC8A, ZPLD1, RGS9, CACHD1, NRF1, NAT1, DPH6, ARHGEF28, CEP57L1, SLC16A10, NR3C2, LINGO2, NT5M, TSTD1, SULF1, CLIC5, C4orf33, TBX18, MARCKS, RNF103-CHMP3, CRHR2, CTSC, PDE4B, S1PR1, PALM2AKAP2, PROX1, ALG10B, KIF4A, ZNF735, RASL11B, PRR20C, GAS7, CD109, FAM149A, ADPRHL1, IRAK1BP1, IL1RAPL2, PLXNA2, NALCN, B2M, PRTN3, CD2, SNTB1, PTH2R, ZFPM2, MOXD1, DYRK1A, MLIP, PHACTR1, TFEB, TMPRSS15, H2BC13, IRX2, CACNG4, HPN, GALNTL5, RBMY1A1, SKAP2, ZNF521, NUDT12, MAN1A1, HOXA10, CAV2, ATP2B4, FAM90A26, LINGO1, PCED1B, POLA1, MN1, DZANK1, BICRAL, CHRM2, RNF213, SPIRE1, NCAM2, CAMTA1, LRRC63, TBC1D22A, FAM53B, CLCA1, CA10, GRID2IP, PDE3A, LGALSL, ESM1, TTC39C, DLX2, DIAPH3, LNX1, TFAP2B, RPRM, RXFP2, TNS3, OPTC, SHISAL2B, CSPG5, NRXN1, GDNF, ERN1, CDC5L, BCAT1, INHBA, TMEM132D, DHRS7C, TNP1, ING1, RD3, MEF2C, XAGE2, SULF2, GADD45A, DLL4, DSE, ELAVL2, MYO5B, FOXQ1, AHNAK, CHRNG, DOCK9, IRX1, GRAMD4, PAQR5, DAOA, DTX2, LRRC3B, HSPB3, LPIN1, SYNDIG1, NEDD1, CLVS1, INPP4B, MICAL2, NALF1, CLIC6, KLRC4, NOL4L, FAT3, SERINC5, SIM1, WWC1, KCNQ4, VIPR2, PDZRN4, SPACA1, KIF26A, SLC4A3, OR2S2, HPSE, ADAMTS5, ZBED6, DLGAP2, INCENP, ENPP6, HECW2, CHAC1, KCNH7, SGCD, SNX18, MACROD2, TACC1, YTHDF3, DIPK2A, MZT1, FGF14, ME1, DIPK2B, PIEZO2, GCNT1, PTPRN2, FKTN, TMEM164, IYD, DNAJB9, WDFY1, APBA2, AK8, SOX2, CFAP65, EPCIP, CELF2, PLAAT2, AOX1, HRH1, DCX, NTRK3, GRB14, SLC25A34, CDH4, FGF13, CNTN2, TMEM179, GUCY1B1, PRKN, ADAMTSL1, STX1A, JAG1, NCAM1, AFG1L, TIMM50, THBD, BRMS1L, FAM20A, CCT3, SHANK2, LRATD2, CCKAR, HOXD3, FOXD3, VTA1, ME3, SPANXN3, CELA2A, TEX26, ASMT, SNX10, DNM2, GLB1L3, RNGTT, TAFA1, PAGE1, CCDC80, PAM, SCAPER, RGPD4, KIFC3, TANC2, MYO10, ZNF385B, ASNS, PCDH11X, C1orf87, ZAP70, ZNF423, TNFRSF11A, NTM, LDHB, MYEOV, KCNB2, LSM8, COL23A1, UTRN, LRRN2, BOD1, NUFIP1, DOCK5, ZNF124, NIPA1, BASP1, VASH1, TRPC4, KCNK13, SEC23A, USP43, ELMO1, NMUR2, WNT5A, NPHP4, FLVCR2, ROBO2, SCOC, EMX2, NFE2L3, CDK18, SPATA9, CBLB, AGBL4, PDCD6, BLID, FAM117A, TMC1, DOP1B, CNTNAP4, PPFIA2, SUCLG2, SDK2, SIRPA, GABRB1, ATP13A4, ADRA1A, TTC39B, MEGF11, RGMB, PKN2, CDH8, ZNG1E, P2RY8, ACTR3C, AGTPBP1, KCNJ2, GBE1, CXorf51B, TOM1L1, FRAS1, KIF2B, ANK3, CDH20, DNAJB6, COXFA4, SORCS3, FIGN, SDHB, FOXP2, COLEC11, ADAMTS15, LAX1, NKAIN3, DEPDC1, MOB3B, HCRTR1, BCL11A, TERF2, PLEKHA6, GRIK2, PRND, PITPNC1, MTPN, PCDH10, ZIC4, HERPUD2, CDYL, ASTN2, XYLT1, CLGN, LEMD1, TXLNB, PPARGC1A, EIF3E, TSPEAR, PRELID2, KCNIP4, RBBP5, TRAF3IP2, PRAG1, PLPP3, ATP13A5, ACSL4, INTS15, ZC3H11A, ENOX1, QPCT, FOXO6, FREM3, ZC3H11D, OR4N2, PRIM2, PSD2, WIZ, MEX3B, FGF20, CARD11, PHLDA1, DCDC2C, PDK4, AASDHPPT, TTC23, LHX9, SC5D, TAB3, HES5, RBM11, PKHD1, ABTB3, PRKG2, EIPR1, MEGF10, HECW1, PARD3, TNFRSF1B, ANK2, DMRTB1, NKX6-1, BNIP3, RAB27B, SBK1, KLF4, ALOX5, ACBD6, NSF, RPL22, TOX2, IGF2BP3, EVA1A, PNMA5, GOLT1A, RBMS3, ARID1A, SASH1, OLFM1, ACTL8, HDGFL1, CIBAR1, STRIP1, CSMD1, PLCL1, HLA-F, AUTS2, DSEL, NDUFA10, BOD1L1, FOCAD, SAMD5, HAPLN1, NINJ2, SLC22A3, PPP1R2C, KCNIP3, STAC3, C11orf87, TLE3, GABRR3, ERAP1, IGSF11, FOXK1, GBP2, EZH2, POLR1A, AGAP1, KHDRBS3, CITED2, PSMF1, HIPK2, RRM2, ETNK2, NLGN4Y, RPLP1, NUAK2, SGCE, FBXW8, TERF2IP, KIAA1549, SNX5, VASH2, UBE2D2, STXBP6, IMMP2L, IRX4, APBB2, SLC41A2, NTNG2, KRT83, ZNF385D, FGF8, NAP1L1, NECTIN3, OGFR, PPP1R12A, TNFRSF14, NANOS1, TSHR, SORL1, BLOC1S6, PAX7, SERP2, SLC22A16, SNRPN, CEP112, HEMK2, RALYL, STUM, SPP2, ZNF98, USP25, C7orf33, NEUROD1, ISM1, UBE3D, SLC15A1, BANK1, BCAP29, OSMR, CFAP161, CCR3, ARHGAP15, ADGRF1, RAD23B, INTU, CDKAL1, TBX3, SAMD7, CPM, CADM2, MET, DCLK2, BCAS3, PNPLA8, SEMA6A, MSH3, ADGRG7, RABGAP1, TTC12, MDFI, STK32B, ADGRE5, UNC5A, SNRPE, EPHB2, DMRT2, EPHA7, ITGA9, OCM2, UST, ALCAM, PDHA1, EYS, IL37, HEATR5B, HDAC9, CYFIP1, NOL10, KAZN, ATP12A, DNAJC5B, SENP6, TIPE3, KLF14, ZNF366, TENT4A, ACO1, HLF, MACC1, IL6R, MAP3K7, ZNRF1, CACNB4, H6PD, CDHR3, TEX36, KIF26B, LUZP2, KRTAP13-1, BRSK2, ADK, STC2, ZNF626, OLIG3, GPM6A, GRIN2B, CXorf66, IMPG2, DACH1, HOXC13, SMAD6, ZNF92, ID4, SND1, NR2F2, INSIG1, KLF12, HELZ, PAGE4, PIP5K1C, PLXNA4, TRIQK, TRPC3, IGFBP4, RASGEF1C, TNIK, SIK3, FUCA2, COL19A1, WT1, DUSP10, CERKL, PLCG2, NRSN1, DLL1, SYN2, KCNK9, DRAXIN, TREM2, NCR2, TSNARE1, CADM3, STIM2, GATA3, RIMKLA, GNRHR, ARID3B, LRRC31, SLC2A2, SOX10, SALL3, KLRC4-KLRK1, ATXN3L, SLC39A11, CPEB4, LRP1B, PLEKHD1, CFAP20DC, FAM3A, TPRA1, SLC35D3, STMN2, ANKRD10, SGCZ, LAPTM4B, RNF32, CCDC190, OXSM, PDZRN3, POLR3B, CSNK1A1L, MAPK8IP1, LCP1, SEMA6D, SORBS2, SSPN, AOPEP, EFCAB10, NT5C1B, IGFBP7, ROBO1, CENPC, DPP6, SHQ1, KCNJ3, RTL1, FOLH1, ITPK1, HTR1A, CYP26B1, SLC22A23, EFNB2, ARID1B, ERRFI1, ZC3H12C, SNX29, NRIP1, LDLRAD4, ZBED5, EIF2B2, LRRC61, FBXO15, LRIG3, H3C6, COX7C, SEMA3E, MED13L, PRMT8, ADAMTSL3, SLC34A2, ZFR2, INSC, ZNF703, CST4, PCDH17, PRKCH, JAZF1, EXOC4, NRP2, OPN3, ZNF22, UMAD1, HNRNPA3, TXNL1, GPAM, CELA2B, CDK6, TSPAN12, CNGB1, KCNC2, ELAC2, WDR31, TAFA2, DMTF1, ETNK1, SYNJ2, SHE, PRR16, CEP83, VSTM2A, CCDC68, SDC1, NCOA2, SOX9, MFHAS1, SLAMF1, INTS1, KCNV1, COL6A3, SLC22A7, RASEF, ZNF716, PRMT6, PCDH9, ALX3, KRT2, FABP5, TGFBR3, MADCAM1, PTPRS, ALDH3B2, GRID2, MAGEA9B, ANO3, UNK, COL2A1, KIF1B, CADPS2, FAM171B, EEPD1, CNBD1, AATF, PSMG1, KRT18, TMPRSS13, KIF3B, GLS, TSPAN11, HUNK, CDK14, ZNF827, TMEM266, UGT8, PRKCA, ICA1, HAO2, CNTNAP5, ATP11B, NPIPA8, BBS9, ABLIM2, PRKCE, PTPRT, KDM7A, ANKRD7, GNA13, EPHA5, NECTIN1, PELI1, IL7, C4orf51, CBLN1, GJB2, RBBP7, FKBP9, CLNK, ZNF706, JPH3, RALGPS1, TMEM74, MTX2, PLS1, MAP3K3, TTLL7, BAIAP2, DNM3, ZNF391, ARHGAP10, CCDC167, FRG1, FARP1, MANEA, SPINK1, IRS1, FGF12, VGLL4, RERE, SNTB2, TBC1D4, TENM4, C2CD4A, PDE6B, BUD13, HACE1, TMCC2, MAF, HTR2C, CPO, ERBB4, GRXCR1, LRRFIP2, PLCL2, ZIC3, PLCB1, SLIT1, STYXL1, EHMT1, SH3BP4, RHCG, OTULINL, SCAMP5, GLI2, KIRREL3, MICOS10-NBL1, ZNF556, MAML3, TMEM108, ARMH4, DNAH9, MRPS23, COL13A1, CLSTN2, PDE11A, CREB3L3, HTR3A, CEBPB, SPIDR, LAMA2, SLC35E2B, AGK, URB2, TET3, USH2A, NHSL1, CES5A, C16orf82, ETS1, DSCAML1, AJAP1, HNRNPM, GLRX5, NTNG1, ZNF727, SRGAP3, DGKI, TRIM36, SRGAP1, PIK3C2B, C5orf15, DGKB, WWOX, PTCHD4, ARPP21, FAM124B, DYNC2I1, SPON1, NWD2, CTNND2, TFF2, DPYSL5, VEPH1, EIF3H, CLEC4C, MSRA, BPTF, API5, ERG28, PUM3, NFASC, ZNF492, POU6F2, SOX11, NAAA, EGFLAM, NUP205, VANGL2, ARHGAP24, ZBTB43, GAD2, UBR4, BACH2, AXIN2, ADGRV1, GYPC, COL4A1, GFOD1, STARD13, TCF12, TGIF2, NBL1, SUCLG1, PACSIN1, PDE1C, BANP, RARB, SACK1B, FAM174B, ETV1, HSD17B3, TLL2, ZNF608, SPIN1, NXPH1, FHIT, SLC1A3, TMEM243, IMPDH1, HDDC2, OSBPL11, EPHB1, DSCAM, NCALD, HNRNPLL, MAGI2, TTC7B, ARHGAP26, CLNS1A, FOXF2, SOWAHB, IGF1R, GRM7, SLITRK5, AGMO, NSG2, PTPRD, ATIC, RASD2, SIPA1L3, KLHL29, SNTA1, CPVL, PDCD1LG2, RNASEH2B, ACVR2A, TTLL5, GRM3, RORB, NFIA, IDO2, CRYGD, PPAN-P2RY11, KISS1, PCDH18, NADSYN1, UBR2, PADI1, HRH2, CD24, SH3RF3, OLFM4, NPAS2, FOXP1, SLC28A3, DEFB115, GRIK3, ZNF618, DST, CYP4X1, NTMT1, GRIK4, ZNF277, SLC2A9, MYO3B, JAKMIP2, FAM222A, SPP1, ICOS, LIFR, TMEM117, RAPGEF5, EBF1, CCER1, USP44, MTCL1, TMEM106B, ACYP2, TBCD, PCDH19, FXYD5, POLR1F, MCTP2, CDH6, SOX6, ZNF804A, FLT1, JAK3, MSL3, CHD9, SMPD3, KRABD3, DKK2, CRH, GPR176, EEFSEC, THSD7A, SNCAIP, SCN4A, SH3BGRL2, NEGR1, CLPB, GLYCTK, TSPY4, IGHMBP2, RPS24, ERCC4, TMEM209, AKAIN1, MARK1, SPATA31D4, RPH3AL, TMEM68, MMS22L

Column: 43018_2022_475_MOESM2_ESM.xlsx-Table_10-Gene
Caption: we profiled paired specimens from the primary untreated tumor and matched first recurrence (Fig. **1**)  Supplementary Tables 1–12
Genes (1796): MIF, FOXO4, MBL2, STAG2, WNT10A, MAGEA1, IL23A, PIK3CD, MEFV, DDB2, VEGFB, XCR1, C3AR1, GZMA, ETV1, PDZK1IP1, PALMD, ATG5, IRS1, CCNE1, PRKCB, TRAF6, HDAC11, ISG15, IDO1, CCL8, H3-3A, GLI3, FUT7, SEMG1, PIAS4, NGFR, APH1B, CD46, CYP4A11, RPLP0, CD19, KRT18, CXCR3, LILRA5, GBP4, MSH6, NKX3-1, DUSP4, CXCL2, MAPK10, SP1, BIRC5, MYD88, TXNIP, SRD5A2, GRIN2B, RIPK1, ACTR3B, CSF1, TREM1, GAS1, MYBL2, PTPRC, FCGR2A, LAT, SERPINB5, BLNK, TNFRSF13C, PTTG1, CASP1, SPOP, IL25, CD1B, IL15, AURKB, TLR8, GBP1, CACNA1H, FCGR3B, MDM2, CDH2, COL11A2, JAK1, EPM2AIP1, COL4A5, C1QB, CD160, NTRK1, DSP, IL20RB, SELENOK, SH2D1B, FZD10, NDUFA3, DLL3, PDGFB, WDR76, SAMD9, PRKACA, SMAP1, FLT3, G6PD, CDC6, RICTOR, JAG1, RSAD2, CDH11, COX5B, IFI27, IKBKG, SFRP4, PSMB9, GZMK, SLC7A5, SELP, HGF, PIK3CG, EOMES, NOS1, MARCO, FCGRT, TNFAIP6, ABCB1, CMTM6, CCNA1, SIN3A, DACH2, PDGFA, NSD1, CRABP2, OPN3, TPI1, C3, ITGA9, TMPRSS2, TMEFF2, CLU, FZD1, ATG12, POLR1G, GLS, TRAF7, LEP, SPINK1, PHF6, COL24A1, RAD52, SPIB, MTF1, MAP4K2, SPRY2, ACVR1B, CPSF7, MAP3K20, C5, HMGA1, RIN1, FGF17, LCP1, LAMP1, BNIP3, RUNX1T1, F13A1, IFT70A, SBNO2, FANCA, NFE2L2, PIK3CB, CXCL13, FZD3, MAGEB2, REN, SGK2, MAGEC2, IFNL2, CACNA1C, WNT3A, SPRED1, PRKAA2, ITGAL, CYFIP2, FUBP1, EGF, ITGB7, CD274, HDC, CCL20, ZNF205, TXK, EDN1, H3-5, HES1, MAPK8IP1, SOD2, FLNB, NR4A3, CTSH, CTSL, CCR3, PPL, MS4A4A, GABPA, RORA, IL4R, COMP, IL5, E2F3, IFITM1, CCL18, KLRB1, NBN, ADA, SLAMF7, MAGEA4, KRT6B, BAG1, TRAF1, IGF1R, SMPD3, MR1, RRAS2, CCL7, PLAT, SLC11A1, MASP2, FGF13, POLB, APOM, NCOR2, TBC1D10B, COXFA4L2, CRP, GPR160, COL1A2, RNF43, PGPEP1, LY9, JAM3, FCER1A, FCER2, ADH1C, CHEK1, CDH1, CALML5, TNFRSF12A, RUNX1, CYP4A22, PSMB7, IL1R2, FGF6, COLEC12, CCNO, SSX1, ATR, CTNNB1, PTGER4, BMP7, CXCL6, FST, FPR3, CD209, APOA4, ABL1, GNG12, RAF1, SLC2A1, MAPK12, ERCC3, NUF2, PURA, UBE2C, TGFBR2, SPP1, CREBBP, CFP, ATOX1, CALML6, HES5, PDGFRB, MS4A1, CDKN2A, PTTG2, ELMO1, SNAI1, FPR2, IL1RAP, WT1, CTAGE1, FGF9, IL11, IGF1, CCR2, FN1, BRD4, EIF2AK2, IL22RA1, HDAC1, TREM2, SKP1, SMARCB1, PC, DTX1, AR, MUC1, IL22RA2, MELK, MCM5, TNFRSF17, CDC20, UBB, RAD51C, FANCB, BAIAP3, PHGDH, MLF1, TOLLIP, PYCR2, PBRM1, LAMA1, MCM4, MAPK11, JUN, COL6A3, NOD2, TNFSF9, FAS, TWIST2, TNFSF13, IFNAR1, SHC4, INPP5D, SIGLEC1, FGF4, KEAP1, MERTK, ADGRE1, PEBP1, POU2AF1, MXI1, ANGPT2, PIK3CA, RET, LEPR, CTCFL, EPHA2, CASP12, PPP2R2C, CX3CL1, TNN, ROPN1, TACSTD2, CCNB3, LAMP2, ARNT2, CREB1, SMAD3, NT5E, TPO, MAP2K1, KIR3DL2, TBK1, ITGB1, HMGB1, JAG2, PLCG2, IDH1, CLCF1, TNFRSF10C, VSIR, MRC1, KIF2C, GRB2, STAT6, MASP1, IL1A, SPRY4, BATF3, CACNG1, IFNA7, IL13, EPO, NFKB1, TLR1, POU2F2, L1CAM, CDK2, ATP11C, PDK1, PPP2CB, FZD5, CEP55, C1S, GLUL, ELK1, CCL3, AXIN1, FOXJ1, CREB3L4, PRKAR1B, COX6A1, HRAS, KRT7, CD1C, KLRC1, ICAM3, EFNA1, BCAT1, CACNG6, CMTM4, ADH1B, PRKDC, TPM4, COL3A1, CD84, SOX2, ITGA6, LAMA3, FCGR3A, STAT4, SERPING1, NLRP3, REPS1, IL1R1, TIE1, CCL3L1, CD38, NEIL1, PPARGC1A, WRN, IL9, PLA2G4F, PLAU, NKX2-1, TMUB2, BTK, IL18, NDC80, ELOB, PLA2G3, CAPN2, CCR5, NFATC4, AKT3, MAP3K1, CD8B, KIR2DS2, CASP10, RPS6KB1, IRF2, CACNB3, PIK3R1, IL17B, HNF1A, RIGI, BCL2, ITGA2, C5AR1, ESR1, CDC14A, MAP3K13, ETV4, FYN, COL2A1, KIR2DS3, GADD45G, MRPL19, IL36R, NUP107, CD55, CREB5, CENPF, FOXC1, CD33, S100B, CDKN2B, BAGE, EGFR, TFRC, GRB7, BCL2L1, BMI1, RB1, KRAS, ATP5F1D, ZC3H12A, TBL1XR1, IL17RB, RBL2, FOXA2, LEFTY2, CXXC4, SHC3, SERPINA1, PMS2, CTSG, FGF23, CKLF, BMP5, ZIC2, POLR1B, EWSR1, LGALS9, ITGB4, EXO1, C1R, BRCA2, ITGB6, MPO, H2AX, DSC3, TRAT1, RAD21, NDUFA13, CCND2, PRKCE, SLC25A1, NTRK2, FANCC, FZD8, CAMP, FZD7, ID1, IL6ST, RPS6KA5, CD86, ESR2, KYAT1, FOXL2, THEM4, MYB, ADAM12, CDC14B, IL32, MS4A6A, CD14, BAX, TMEM45B, ORC6, TNFRSF13B, CACNB2, SYCP1, PUM1, BRIP1, NCR1, NECTIN2, IL21, MNAT1, GRIN2A, SETD2, CSF3, TNFSF18, STMN1, NGF, ICOSLG, CD244, CD37, PTPN11, IFNAR2, KITLG, RELB, GPSM3, RASAL1, CXCR2, ADH1A, RGMB, IGFBP3, MCM2, SLC16A2, IL10RA, TLR6, ID4, FGF22, SFRP1, SERPINH1, CEBPA, B2M, STAT5B, HDAC10, RHOB, IL22, KRT17, BRD3, MME, PSAT1, NDUFB11, MMRN2, PCK1, XRCC4, FUT8, CCR4, ITGA5, SERINC5, FGF19, IL1B, IL18R1, GPX4, MPPED1, GPT, C6, KMT2C, BNIP3L, MTOR, CD83, RBP4, PSMC4, IL11RA, RAC2, PLA2G5, LGR5, SAA1, MAP3K14, STAT2, ASXL1, CD28, THBS1, NFATC3, CDC25C, ALK, VTCN1, MAPK3, TNFAIP3, ARG2, TPSB2, BBS1, PPP3CB, EPCAM, CDKN1B, RXRG, HSD17B8, BRD2, SFN, PLOD2, MBNL1, CD44, LDHA, FANCF, MTF2, RNLS, CMKLR1, PLD1, CHUK, OSM, CXCR5, ERCC6, NKG7, KDR, ASL, TNFRSF1B, IKBKB, IL6, KRT1, ROR2, GDF6, BCOR, FCRL2, CDK6, ATG10, DAB2, PMAIP1, PRKCD, P4HA1, APC, NOG, CXCR1, EFNA2, PFKM, TSLP, CD163, CEACAM6, LRP1, ATRX, CASP3, LAMB3, GOT2, TIGIT, TCL1B, LILRB4, NRP1, TWIST1, LIFR, AMER1, PIK3R5, SMC1B, NFKBIZ, KMT2D, BCL2A1, CTSS, COL17A1, CXCL16, CCND3, SPINK5, NOX1, THY1, C8B, CLEC4A, CD207, IL12A, HEY1, AKR1C4, C2, IGLL1, CARD11, BST2, NCAM1, UQCR10, FLT1, FADD, TNFRSF4, WNT7B, KDM6A, IL17F, FUT5, PKP3, LILRB2, DLL1, MUC4, TNFSF14, NANOG, PLCB1, BLK, MEN1, CD53, XCL1, CD47, PLA2G6, MS4A2, APOA1, TNC, PF4, CBLC, SOD1, CD300A, COL27A1, LY96, RAD50, MAP3K8, MAP3K5, PDCD1, HAMP, IL3RA, CD48, PSEN1, CCL19, ARNT, CSF1R, SPANXB1, NDUFS8, APP, ENG, CCL23, U2AF1, IRF1, MRM2, ATP2A2, FGFR2, TERT, MYCT1, PKM, ITGA3, E2F1, SMAD2, CYLD, SNAI2, NRDE2, CCL21, FGF8, STK11, CD24, LAMC3, IHH, PTPRR, TAP2, UQCRQ, CASP7, PRKAR2B, PYCR3, ILF3, CCR6, IFNGR2, MET, TNFSF13B, CACNA2D3, FGF1, SERINC3, MMP7, COL4A3, GBP2, PRF1, OAS3, GTF2H3, LRP2, IL2, MAD2L2, CPA3, NKD1, IL2RA, CD40, MAML2, PPARG, CD180, GRIA3, S100A9, ID2, ZBTB20, IL3, PRUNE1, HACD2, DKK2, CCL15, ITGAX, HSPA2, TNFSF8, TIAM1, PRKACB, IFI6, TSHR, IFNL1, FLG, JAK2, FOLH1, BATF, LCK, NOTCH1, RPA3, CD3G, BMP8A, BST1, CCL16, CCND1, CACNA2D2, SFXN1, LAMC2, ARG1, ROCK1, FEZ1, SELPLG, SLC16A1, CSF2, MED12, LILRA4, PDCD1LG2, ADH4, PBX1, STK11IP, ICOS, CACNA2D4, ZEB1, WNT11, TECR, PKMYT1, UBA7, PRDX5, MAGEA3, SOX11, LEFTY1, FGF2, KDM5C, CCR1, PYCR1, PAX3, CEBPE, SMC1A, ACY1, JAML, CXCL14, BMP2, FBXW7, HPGD, CEACAM1, PLCB4, PRKCA, XPA, IL6R, CACNA2D1, MAF, PCNA, APOC3, ATF3, FCN1, HK2, BCL6B, ENDOG, VHL, LBP, LAMB4, OTC, NAALAD2, ITGA4, SHC1, TFEB, VEGFD, NFKBIA, TNFRSF10A, GMIP, SMO, NR4A1, TOP2A, EIF2B4, ENO1, NF1, CDKN2C, SLAMF1, MAPK8, CHIT1, CLEC4C, FGF12, PYCARD, FANCL, PPP3CA, CD276, FOXA1, SOST, MIA, PNOC, WNT3, APOA2, TLR9, SFRP2, MSRB2, RASGRP2, IL21R, PPBP, IL19, NLRC5, TGFB3, HSPB1, MDM4, CD79A, FLT3LG, ETS1, APLNR, NR3C1, CXXC5, FGF16, ANGPTL4, ARID1B, NDC1, LRP6, TFE3, CTAG1B, SPRY1, WNT16, IL12RB2, IL4, REL, H3C8, SERINC1, IRF7, COL11A1, CD1A, SMAD4, EBI3, WIF1, POLD1, SF3B1, NDUFA11, PRKX, NDUFA12, ANGPT1, LFNG, MAPK14, INHBA, WEE1, TSC1, NCOR1, CXCL1, ALDOC, RASA4, PAK3, RAC1, KRT10, DDIT4, TP53, CR1, PARP9, TGFB2, PRG2, DDX43, IRAK1, FAP, MLLT3, NTF3, NODAL, MST1R, PLA2G4E, CD4, FAM124B, CXCL8, RPL23, MSH2, INHBB, TAF3, CEACAM3, SPACA3, CASP9, MCL1, CD59, MCM7, FGFR1, OAZ1, IL20RA, SGK1, SERINC2, E2F4, PARP12, EFNA5, CD1E, AREG, IFIT2, KLRD1, ITGB3, RIMKLA, PTCRA, MKI67, TLX1, TNFRSF25, JUP, ANXA1, CD81, CACNA1G, EIF4EBP1, CEBPB, HSPA6, TNFSF12, IRAK3, FUT4, CCNE2, LAMA5, NOS3, RASGRF2, IL33R, SMAD9, CYP19A1, LRRN3, ETS2, NDUFA2, PARP4, LEF1, TAL1, MAP2K6, SRP54, GPX1, LYN, ITGA2B, SYK, LCN2, TPR, NUPR1, ERO1A, PRM1, IRAK4, TAPBPL, IL24, BDNF, TET2, ZAP70, FEN1, USP9Y, GNAS, DLL4, STAT1, IL18RAP, SIX1, BAD, DTX3L, PPARGC1B, CFI, TNF, BBC3, CCL1, CDK4, SOCS1, SLAMF6, ACTA2, PRC1, CACNA1D, LAMP3, SELL, IKBKE, CREB3L1, DEFB1, FGF5, PML, CXCL3, CD27, TYMP, CFD, COL5A1, OLFML2B, PPP3R2, CD79B, AICDA, KLRC2, IL17A, FOXP3, RAC3, TRAF3, COX6B1, GZMM, TUBB, FZD4, CD99, MAPK9, FCGR1A, CXCR6, VEGFA, BMPR1B, ALDOA, ICAM1, TSPAN7, SMARCA4, MDC1, PAK5, CD247, KLRK1, ITGAM, MEF2C, CRLF2, RPL7A, CCL11, PLA2G4A, SOX9, CD69, IL26, MAPK1, S100A8, ITK, TMEM140, LILRA1, RFC4, CHEK2, CXCL5, CFB, JUNB, MAPT, CASP8, ARID1A, SPO11, EP300, DUSP5, ATF1, TCF7L1, TPM1, TTR, NDUFA1, LTBP1, TLR3, NF2, CXADR, CCRL2, ASPA, LIF, DUSP1, TBX21, MCAM, WIPF1, ITGA1, SMC3, IRF8, POLE2, KBTBD8, E2F5, STING1, RANBP2, CSF2RB, WNT2, TNFRSF10B, CCL27, SOX10, RASGRP1, ITGB8, ZBTB32, CCL22, VCAM1, ERCC2, WNT6, PLA2G2A, GIMAP6, PLA2G10, TARP, DKK1, SYT17, DUSP2, CD70, TYK2, CDH5, ATG16L1, BRCA1, CD68, FBP1, PPP3CC, GNLY, DAXX, CCL4, TCF3, BID, TAPBP, NOD1, FGF14, RFC3, PLA1A, PLK1, TWF1, KRT19, IL34, GATA1, SIRPA, IFNA2, NFKB2, WNT10B, COL4A6, LILRB1, PDPN, GAGE1, MSR1, NAT1, PRKCG, PMEL, PSMB2, ATP5ME, HERC6, CXCR4, NDUFB10, JADE1, IBSP, GHR, CDC7, TOX, ICAM2, CCL5, HMGN5, LTF, GNAQ, PNMA1, IL12RB1, CD80, CCL14, LY6E, IRF4, SNCA, IL1RN, CCR9, GRIN1, CCNA2, PDGFRA, CCL24, PTCD2, TLR10, KAT2B, MCAT, PPP3R1, HELLS, GATA3, CCR7, PTGDR2, EGR2, PVR, SSX4, ADH6, PGM2, TLK2, DDIT3, TNFRSF9, CD6, CD3D, RPTOR, LTBR, IFNG, H3C2, PDGFC, SOS2, TCL1A, FSTL3, PRMT8, HOXA9, KLRF1, PPP2R2B, GNG4, SUV39H2, IL5RA, PAX5, JAK3, HSD11B1, MAP2K4, CES3, AXIN2, SETBP1, BTLA, MAGEA12, FZD6, IFIH1, OAT, C9, SOX17, NFIL3, CD36, MMP1, LRRC32, ACVR2A, HCK, POLR2H, ALKBH3, CHAD, CCL25, RYBP, ULBP2, NDUFB1, HSP90B1, DKK4, AFDN, EZH2, APOC2, GOT1, TYMS, NOS2, CT45A1, FGF3, IFNB1, CNOT2, KRT5, CDC25A, IL15RA, HDAC2, BMP4, PPP2R3A, BCL10, NSD2, GLUD1, EYA1, IL2RG, GUSB, HDAC3, MAP3K7, TAP1, CEACAM8, NDUFB4, MFNG, RASGRF1, ITGAE, ANP32B, STC1, COL1A1, FAAP24, NCF4, BMP6, ITGAV, PIN1, ASPG, DPP4, PLAUR, MECOM, MLANA, TNFSF11, DGLUCY, KRT14, CLEC14A, FLNC, ALKBH2, C1QA, CLEC6A, THBS4, PRKACG, TNFRSF11A, TICAM1, S100A12, AXL, CXCL11, CACNB4, THBD, BLVRA, SIRPB2, CD1D, SIGIRR, LCOR, APOE, TICAM2, PBK, IRF9, AQP9, ACVR1C, MAGEC1, TRAF2, FANCE, ELANE, PDGFD, CXCL9, TNFSF15, MAPK8IP2, NFATC2, EIF5AL1, API5, CD74, NDUFB7, RIPK2, UBE2T, GADL1, UBC, CD34, ITGA8, PITX2, TNFRSF1A, SOCS2, EHHADH, PRLR, CALML3, IRGM, ADM, TBXAS1, RRM2, NOTCH3, FCER1G, TLR2, BIRC7, RAG1, CDKN1C, SHC2, GNA11, ANKRD28, SOS1, POLD4, WNT7A, PVRIG, PPP2R1A, LTA, SRR, PCK2, C8G, CARD9, POU5F1, CXCL10, VEGFC, AKT2, RAD51, MUTYH, CACNG4, NFATC1, TP73, STAT3, CLEC7A, HSPA1A, BIRC3, IFIT3, SELE, SH2B2, ETV7, NFAM1, PTPN5, PTCH1, TFDP1, BRD7, IFI35, DNMT1, TTPA, TDO2, NDUFA6, ATG7, WNT2B, FGF18, ENTPD1, POLR2A, LTB, OASL, ASPNAT, CD9, NDUFB8, GZMB, PFKFB3, LAIR1, LAG3, FGF10, KIR2DL1, TGFBR1, IER3, CUL1, TNR, CD5, ACOT12, CDKN1A, CD200, NASP, FH, KIT, H3C10, NTHL1, GLI1, NDUFA7, MYCN, MNX1, IFNA17, ABCF1, HIF1A, IFIT1, TNFRSF8, FGF7, IRF3, DOCK9, PIK3R3, TPTE, HMGA2, IL12B, APOL6, APOB, SIGLEC5, MAVS, PTGS2, FZD2, MYC, PLCE1, UQCR11, PRL, MPL, CLEC5A, NUMBL, LILRB3, FGF21, HOXA10, CD7, RIMKLB, ASNS, NDUFS7, CD96, HHIP, KLRG1, HDAC5, CD63, PSMB8, GIMAP4, AKAP1, AMBP, ICAM4, RORC, TNFSF4, ANLN, IFNA8, AMH, FCGR2B, DMBT1, YTHDF2, ALCAM, ATM, HOXA11, PSMB10, CDKN2D, NRAS, XCL2, F2RL1, ARMH3, PSMB5, COL4A4, PSEN2, ECSIT, LIG4, LDHB, C1QBP, IL13RA2, COL5A2, ICAM5, CX3CR1, ASCL1, C4BPA, S100A7, LOXL2, PIM1, DUSP6, PBX3, LTK, IL16, PGF, TMEM163, CCNB1, SPA17, TBP, CACNA1E, TNFRSF14, SIGLEC8, FOXM1, CREB3L3, IL13RA1, IFI16, LRP5, BLM, MMP3, DST, RELA, RPS6KA6, ITGA7, ITGB2, POLR2J, TGFB1, TNFSF10, CCL17, BCL6, ME2, MAP2K2, GATA2, IFNGR1, PAX8, CDH3, GADD45A, C7, TNFRSF10D, MMP9, ACSF3, SDHA, CD40LG, TNFRSF11B, CST2, TCF7, DUOX1, CDC25B, ERBB2, KLF4, HDAC6, ISG20, CGAS, SREBF1, MX1, MGMT, POLR2D, FGFR4, OTOA, HPRT1, DUSP10, PROM1, CR2, LY86, CBL, AIRE, CXCL12, DTX3, RBX1, PECAM1, TLR4, PMCH, WNT5A, ATF2, DTX4, CTLA4, TXN2, MMP11, FASLG, C8A, ST6GAL1, GSK3B, CD164, FLNA, FGF11, SPN, IRF5, WNT4, SH2D1A, IL23R, IGF2R, AKT1, FCAR, PRKAR2A, AURKA, NSD3, CD8A, TLR5, MBNL3, LGALS3, ROBO4, CCL26, FZD9, RHOA, TAB1, PRDM1, PGR, VCAN, UTY, SLC1A5, FOSL1, EPOR, ZEB2, PLA2G1B, MICB, NEFL, FANCG, RPS27A, LYZ, ARID2, IL2RB, GADD45B, RPS6, SRSF2, SLC39A6, PTEN, PRR5, CD2, NPM1, SIRT4, DNMT3A, SERPINB2, COX4I1, TANK, ERG, COL6A6, TRIM21, SMAD5, SF3A1, PRAME, IL7R, CD3E, NFKBIE, IL7, NOTCH2, CTSW, FGF20, PSMD7, PIK3R2, TNFRSF18, IL10, ITPK1, TIRAP, PSPH, F12, RELN, SAMSN1, P4HA2, HAVCR2, SOCS3, NPM2, GZMH, CSF3R, ACTB, MRE11, IL17RA, PASD1, BAP1, IFITM2, RRAD, CCL28, OAS2, IL1RAPL2, EFNA3, OLR1, HK1, HHEX, TTK, GPI, DUSP8, A2M, MLH1, DIPK2B, CCL2, RIPK3, MAPKAPK2, CNTFR, DNAJC14, BAMBI, GDF15, GPC4, FOS, CLEC4E, WNT5B, CYP8B1, PLA2G4C, MFGE8, CDK1, TNKS, OAS1, IRAK2, RUNX3, DEFB134, MAP3K12, IFNA1, CIC, CD22, EGR1, MIB1, CAMK2B, SKP2, IL27, LAIR2, FGFR3, IL33, ZBTB16, MICA, RAB7A, CCL13, DEPTOR, HDAC4, TLR7, ADORA2A, P2RY13, GNGT1, GNG7, BRAF, LILRA3, CMA1, IDH2, NID2, CYBB, MLPH, CD58, GTF3C1, FPR1, ITCH, NECTIN1
